Paper: PMC12022050
Source: Rummagene, which extracts columns of genes from supplementary tables. Genes are given as human symbols even where the study used another organism, and not in the table's order.

Column: 42003_2025_8087_MOESM2_ESM.pdf-14-Primer_name_Taqman
Genes (5): CCN2 MYH6 MYH7 NPPA SERPINE1
